Gene lists read by software from the paper's tables and supplementary files (Rummagene). Names were converted to human gene symbols, whatever the organism studied; row order is not kept.

Genes (8): LNX1, NOD2, IFITM1, TBK1, EIF2AK2, ADAP2, RIGI, MAVS
Column: ijms-17-00074.nxml--Innate_Immune_Protein

Paper: PMC4730318
